Paper: PMC9637577
Gene lists read by software from the paper's tables and supplementary files (Rummagene). Names were converted to human gene symbols, whatever the organism studied; row order is not kept.

Column: fonc-12-1026331.nxml--Gene_symbol
Caption: risk score was measured with coefficients for the 16 BM genes as follows ( **Table 1**)  The list of signature genes and their coefficientsCOL9A2COL4A6NPNTCOL4A4ITGAXSEMA3BHMCN1ADAMTS2MMP7FN1VCANFREM1PXDNVWA1GPC2ADAMTS4
Genes (16): ADAMTS2, ADAMTS4, COL4A4, COL4A6, COL9A2, FN1, FREM1, GPC2, HMCN1, ITGAX, MMP7, NPNT, PXDN, SEMA3B, VCAN, VWA1
